Gene lists read by software from the paper's tables and supplementary files (Rummagene). Names were converted to human gene symbols, whatever the organism studied; row order is not kept.

Genes (17): CYP7B1, KIF1A, B4GALNT1, TFG, KIF5A, ZFYVE26, ZFYVE27, COQ4, DDHD2, BSCL2, SPG11, SPAST, ATL1, NIPA1, CYP2U1, ERLIN2, ATP13A2
Column: 13195_2025_1744_MOESM1_ESM.docx-0-Gene

Genes (16): B4GALNT1, ZFYVE26, DDHD2, KIF1A, KIF5A, NIPA1, ZFYVE27, ERLIN2, TFG, BSCL2, ATP13A2, ATL1, CYP2U1, SPG7, SPG11, SPAST
Column: 13195_2025_1744_MOESM1_ESM.docx-0-Subtype

Genes (16): AP4S1, ALDH3A2, ABHD12, ALDH18A1, ABCD1, ACO2, AP4B1, AP5Z1, ALS2, AP4E1, AIMP1, AMPD2, AP4M1, ARG1, ACD, AFG3L2
Column: 13195_2025_1744_MOESM1_ESM.docx-1-AAAS

Genes (16): CLCN2, ATP2B4, CCT5, CACNA1G, C19orf12, ATP13A2, B4GALNT1, ARSA, ARSI, BSCL2, ARX, ATRX, ATP6AP2, BICD2, ATL1, CAPN1
Column: 13195_2025_1744_MOESM1_ESM.docx-1-ARL6IP1

Genes (16): DARS1, ERLIN1, DDHD2, FA2H, EXOSC3, CYP27A1, DDHD1, CYP7B1, EPRS1, CYP2U1, DARS2, ENTPD1, DSTYK, ERCC2, ELOVL4, ERLIN2
Column: 13195_2025_1744_MOESM1_ESM.docx-1-CPT1C

Genes (16): KANK1, GJC2, IFIH1, GBA2, KIF1A, KIF5A, GFAP, IBA57, KIF1C, FOLR1, HSPD1, IDUA, GAD1, GALC, KCNA2, KIDINS220
Column: 13195_2025_1744_MOESM1_ESM.docx-1-FARS2

Genes (15): NKX6-2, NIPA1, MTPAP, MAG, MTHFR, LYST, NT5C2, LMNB1, MARS2, MECP2, MLC1, OPA3, MFN2, L1CAM, NEFL
Column: 13195_2025_1744_MOESM1_ESM.docx-1-KLC2

Genes (16): PNPLA6, POLR3A, RTN2, SACS, REEP1, PDYN, PSEN1, RNF170, REEP2, RETREG1, SELENOI, RPIA, RAB3GAP2, PLP1, PGAP1, RUBCN
Column: 13195_2025_1744_MOESM1_ESM.docx-1-PAH

Genes (16): SLC16A2, TDP2, TFG, TPP1, TINAGL1, SLC33A1, SLC2A1, SPG7, SLC25A15, SPART, SPG11, TECPR2, SLC30A10, SPG21, SIL1, SPAST
Column: 13195_2025_1744_MOESM1_ESM.docx-1-SETX

Genes (13): ZFYVE27, ZNF592, USP8, ZFYVE26, UBA2, VPS37A, VAMP1, ZFR, VCP, WDR48, WASHC5, WWOX, UCHL1
Column: 13195_2025_1744_MOESM1_ESM.docx-1-TTC19

Paper: PMC12042469
